Source: Rummagene, which extracts columns of genes from supplementary tables. Genes are given as human symbols even where the study used another organism, and not in the table's order.

Genes (5): HMGB1, HSPA1A, MAP2, PCNA, TLR4
Column: 12974_2021_Article_2216.nxml--Primary_antibodies
Caption: reagents: cel (HPLC > 98%), edaravone (eda) injection (Yangtze River Pharm; China), recombinant human HMGB**1**  Primary antibodiesMAP2β-tubulinβ-actinPCNANF-κB p65HSP70HMGB1RAGETLR4

Paper: PMC8353826
